Paper: PMC6732947
Gene lists read by software from the paper's tables and supplementary files (Rummagene). Names were converted to human gene symbols, whatever the organism studied; row order is not kept.

Column: Supplementary_Data2.xlsx-Sheet1-Table_SII_Detailed_information_of_genes_with_G-protein-related_functions_in_DNAH17-AS1_and_RP11-400N13_2
Caption: of the genes with G-protein-associated functions co-expressed with DNAH17-AS1 and RP11-400N13.2 is presented in **Table SII**  Supporting Data
Genes (43): GHRHR GPR139 GPR45 HTR1A HTR1E HTR5A HTR6 MC2R MC3R MC5R MRGPRD MRGPRG MRGPRX4 MTNR1B NPBWR1 NPBWR2 OPN1LW OPN1MW OPN4 OR10AG1 OR10H1 OR10H2 OR10H3 OR10H5 OR10S1 OR1J4 OR1K1 OR1S2 OR2AJ1 OR4C5 OR4D10 OR4D6 OR4D9 OR4E2 OR5M8 OR6C6 OR6S1 OR7A10 OR7C2 PRLH PROKR2 RHO ZACN

Column: Supplementary_Data2.xlsx-Sheet1-Unnamed_1
Caption: of the genes with G-protein-associated functions co-expressed with DNAH17-AS1 and RP11-400N13.2 is presented in **Table SII**  Supporting Data
Genes (12): MAS1 OR13H1 OR2AG2 OR52B2 OR52B6 OR52D1 OR9A4 PDC PTH TAS2R4 TAS2R41 TAS2R60

Column: ol-18-04-3705.nxml--A_Genes_co-expressed_with_DNAH17-AS1; ol-18-04-3705.nxml--Unnamed_1
Caption: PCGs that were identified to be co-expressed with the 2 lncRNAs are listed in **Table VII**  Co-expression analyses between DNAH17-AS1 and RP11-400N13.2 and the top 10 significant protein-coding genesEnsembl_Gene_IDENSG00000187775ENSG00000197558ENSG00000274391ENSG00000163530ENSG00000277399ENSG00000260300ENSG00000142609ENSG00000256525ENSG00000164627ENSG00000198870ENSG00000259066ENSG00000276087ENSG00000168148ENSG00000255595ENSG00000171199ENSG00000251537ENSG00000255307ENSG00000187747ENSG00000188124ENSG00000176697
Genes (14): BDNF CFAP74 DNAH17 DPPA2 GPR179 H3-4 KIF6 OPRPN OR2AG2 OR52B2 OR52B6 POLG2 STKLD1 TPTE
